Source: Rummagene, which extracts columns of genes from supplementary tables. Genes are given as human symbols even where the study used another organism, and not in the table's order.

Genes (5): NLRP3, P2RY2, TLR2, TLR4, TLR9
Column: fcimb-12-927193.nxml--DAMP_receptors

Paper: PMC9411527
